Source: Rummagene, which extracts columns of genes from supplementary tables. Genes are given as human symbols even where the study used another organism, and not in the table's order.

Genes (110): ABCB1 ADORA2A AKT3 ANP32B ARG1 ARG2 ATG7 AXL BCL2 BIRC5 BLK BST1 BTLA CAMP CARD11 CASP10 CCL13 CCL5 CCND3 CCR6 CCR7 CD22 CD247 CD28 CD3D CD3E CD3G CD40 CD46 CD5 CD58 CD59 CD6 CD7 CD74 CD79A CD79B CD81 CD8A CDK1 CEACAM1 CEACAM8 CHUK CKLF CSF1R CTLA4 CTSL CTSW CXCL5 CXCR1 CXCR3 CYBB DUSP4 ETS1 FLT3LG FYN GNLY GZMH GZMK GZMM HLA-DPB1 HLA-DRA HLA-DRB3 ICAM4 ICOS IGF1R IL18 IL18R1 IL1B IL21R IL7R IRF4 ITGA5 ITGB2 ITK KLRB1 KLRF1 KLRG1 KLRK1 LAMP3 LCK LCP1 LILRA5 LILRB2 LTA LTF LY9 MAPK3 MICB MS4A1 NCF4 NFKB1 NFKB2 PBK PSMD7 PTPRC RUNX3 S100A12 S100A8 SIGIRR SOCS1 STAT4 TBX21 TCF7 TFRC TNFAIP3 TNFRSF10C TNFRSF13C TNFSF8 ZAP70
Column: 41375_2024_2249_MOESM2_ESM.xlsx-Table_S4-Unnamed_1

Genes (1072): A1BG ABCB11 ABCB6 ABCB7 ABCC1 ABCC2 ABHD17B ACOXL ACSF2 ACSL3 ACSS2 ACVR1B ACVR1C ACVRL1 ACYP2 ADAM19 ADAM32 ADAM8 ADAMDEC1 ADAMTSL4 ADCK2 ADGRE3 ADGRF4 ADPRH AGGF1 AHDC1 AHSP AIG1 AK5 AK9 AKNAD1 AKT1 AKT1S1 ALAS2 ALDH18A1 ALDH8A1 ALKBH5 AMBRA1 AMFR AMIGO1 AMPD2 ANKDD1A ANKDD1B ANKLE2 ANKRD11 ANKRD17 ANKRD34C ANKRD37 ANO3 ANO6 ANTXR2 ANXA4 AP1M1 AP2A2 AP5B1 APBA3 ARAP3 ARGLU1 ARHGAP32 ARHGAP4 ARHGAP9 ARHGEF1 ARHGEF37 ARHGEF38 ARIH2 ARL15 ARL6IP4 ARMC10 ARMC5 ARMH3 ARPC5L ARPP21 ARRB2 ASF1B ASGR2 ASPG ATAD3A ATAD3B ATP13A1 ATP13A2 ATP2B1 ATP2C1 ATP5ME ATP6V0C ATRN AURKAIP1 B3GALT6 BAALC BAHD1 BATF3 BAX BCAM BCAR3 BCAT1 BCL3 BCL7B BCR BDH2 BEND4 BEST3 BEX3 BHMT BIN1 BIRC6 BLACAT1 BNIP2 BPTF BRAT1 BRD3 BRD4 BRD9 BTBD19 BTBD6 BTBD8 C17orf107 C17orf113 C1QTNF9B C1orf116 C1orf87 C22orf39 C2CD2L CA1 CA13 CABIN1 CALHM4 CAMK1G CAMK2D CAMKK2 CAPN15 CAPN7 CAPRIN1 CARF CASP5 CATSPER1 CAV1 CAV2 CAVIN2 CBR3 CBX6 CCDC124 CCDC137 CCDC69 CCDC88B CD200 CD28 CD3E CD3G CD47 CD6 CDC42BPB CDK8 CDKN2D CDRT4 CEBPD CEMIP2 CEP128 CEP135 CEP250 CEP70 CEP85L CFAP119 CGA CHD1 CHERP CHI3L1 CHKA CHML CHN1 CHPF2 CHRM2 CHRNG CIMAP1B CIMAP1C CKAP4 CLEC2D CLIC3 CLIC6 CLIP1 CLK2 CLTB CLUH CNN2 CNOT12 CNTN5 COLGALT1 COPG2 COTL1 CPD CPSF4 CR2 CREBZF CRIP1 CRKL CRTC3 CRY2 CSF2RB CSNK1D CSNK1E CSNK1G2 CSRNP1 CST6 CTBP1 CTDP1 CTSZ CTTNBP2 CTU2 CUBN CUX1 CXCL16 CYB5R3 CYP2S1 CYSLTR1 CYTH2 DACT3 DAZAP1 DBT DCAF4 DCTD DDIAS DDIT4L DDX17 DDX28 DDX54 DEAF1 DENND11 DENND5A DESI1 DGCR6 DGCR6L DGKD DHRS2 DHRS3 DHX32 DHX34 DIP2A DKK2 DMRT2 DNAAF19 DNAAF9 DNAH11 DNAH17 DNAJB11 DNAJB8 DNAJC3 DNM2 DNPH1 DOCK4 DOCK8 DOK3 DPH7 DRC12 DSE DSG1 DUS1L DUS3L DUSP16 DUT DVL1 DVL3 DYNC1I1 DYNC1I2 DYNC2H1 DYNC2LI1 E4F1 ECPAS ECSCR EEFSEC EFCAB7 EFHB EFHD2 EHD1 EHD4 EIF3B EIF3CL EIF4E3 EIF5 ELAC2 ELAPOR1 ELL ELOA2 ELP2 ELP4 EMC6 EMD EME2 ENG ENGASE ENO3 ENSA EPB41L5 EPB42 ERAP1 ESRRA ETAA1 ETV3L EVPL EXOSC4 F12 FAABTP FAAP100 FABP4 FAM180A FAM217B FAM3A FANCA FBLN5 FBXL20 FBXW2 FBXW5 FBXW7 FCER1A FCRL5 FGFR1 FGFRL1 FGG FHOD1 FILIP1L FKBP2 FLOT1 FLT3LG FMNL1 FMO4 FNDC3B FOLR2 FOLR3 FOXJ3 FOXK1 FOXK2 FRA10AC1 FRMD4B FSBP FST FUCA1 FUS FUT9 FXYD6 GAB2 GABRA5 GABRB2 GAK GALK2 GALNT16 GALNT2 GALNT8 GALR2 GAPT GAREM2 GARS1 GATAD2A GFOD1 GGA1 GHR GIGYF1 GINM1 GKN2 GLI1 GMPPB GNA15 GOLGA6D GORASP1 GPA33 GPAA1 GPC5 GPN2 GPR179 GPSM1 GRB10 GREM1 GSAP GSTM1 GTF3C4 GTPBP1 GUSB GYPA GZMK H3C4 HAUS7 HBA1 HBA2 HBB HBD HBG1 HBG2 HBQ1 HCFC1 HCFC1R1 HDDC2 HDGF HDGFL3 HDHD5 HEMGN HHLA2 HIF1A HINT2 HIRA HIVEP3 HJV HK1 HMX3 HNRNPA0 HNRNPM HOMER3 HOXB1 HOXD10 HTR2B HTT HYOU1 HYPK ICAM2 ID3 IFRD2 IFT80 IKBKG IL10RA IL17RD IL36R IL6R IL7R ILF3 INPP5D INPPL1 INTS1 INTS3 IPCEF1 IPO5 IQCN IRAK1 IRAK3 IRS2 ITGA5 ITGAM ITGAV ITPRIPL2 IYD JCHAIN JMJD4 JMJD8 JTB KCNJ15 KCTD20 KCTD8 KDM2B KHSRP KIAA0825 KIAA2013 KIF1C KIF5B KIFC3 KITLG KIZ KL KLF4 KLHL11 KLHL26 KLHL29 KLRB1 KPNA1 KPNA5 KRABD5 KRT23 KTN1 L3HYPDH LAMB3 LANCL3 LARP1 LAT2 LCTL LDLRAD2 LENG8 LEPR LETM1 LGMN LHFPL2 LIAT1 LIF LIG3 LIMD2 LIME1 LIX1L LMNB2 LNPK LOC122513141 LONP1 LONP2 LPAR2 LPO LRP1B LRRC47 LRRC66 LRRC74B LRRIQ1 LRRIQ3 LRRTM3 LSAMP LSM7 LTBP1 LTBP2 LTBR LY9 LYRM7 MAF1 MAGEB2 MAML3 MAN2A1 MAN2B1 MAOA MAP10 MAP2K5 MAP3K11 MAP3K20 MAP3K7 MAP3K8 MAP4K5 MAP9 MAPK13 MAPK8 MARCKS MARCO MBD3 MBD5 MBNL2 MCM7 MED12L MED30 MED9 METRNL METTL15 MGAT2 MGAT4A MGAT5 MGRN1 MICALL1 MICALL2 MIDN MIF MIMS1 MINK1 MKRN3 MLLT1 MLLT6 MLXIP MME MORN4 MPIG6B MPPE1 MPZL2 MRPS2 MRPS26 MS4A6A MS4A8 MSC MSLN MTBP MTFR1 MTHFD1L MTSS1 MUTYH MXI1 MYC MYDGF MYLIP MYO1G MYO9B MYORG MZF1 NAA16 NAALAD2 NADK NAPEPLD NAXE NBAS NBPF12 NBPF19 NBPF9 NCAM1 NCOR2 NCS1 NECTIN2 NELFB NEURL4 NF2 NFATC2IP NFIX NFKBIB NFKBIL1 NGRN NHLH1 NHLRC1 NHS NIBAN2 NIPA1 NKRF NLGN4Y NOC4L NOL7 NOM1 NOP14 NOP58 NOTCH1 NOTCH2NLA NOTCH2NLB NPHP4 NPIPA1 NPIPA9 NPIPB6 NPY1R NR1H3 NREP NRGN NSUN2 NUAK2 NUDT10 NUP98 NUPR1 NXNL2 NXPH2 NXT1 OGN OPLAH OR12D2 OR2A1 OR2A4 OR2T29 OR4C16 OR4K17 OR51B4 OR51S1 OR56A4 OR5AU1 OR8B12 ORAI2 ORM1 OSBP OVCA2 P2RY2 PACSIN1 PADI6 PAK2 PARP10 PARP16 PCDH15 PCDHA6 PCDHB13 PCDHGB6 PCED1A PCED1B PCSK6 PDAP1 PDE4A PDE4DIP PDE5A PDE7A PDGFB PDGFRB PDIA4 PDIA6 PDLIM4 PDLIM7 PDPK1 PDS5A PDZK1IP1 PEDS1 PERM1 PEX11A PFKFB3 PGAP1 PGBD1 PGS1 PHF3 PHGDH PHOSPHO1 PHTF1 PIAS4 PIK3CG PIP5K1A PIP5K1B PKD2L1 PKN1 PKP3 PLAG1 PLAGL2 PLAU PLEK2 PLEKHG7 PLPPR2 PLSCR1 PLXNA1 PMFBP1 PMP2 PNKP PNPLA1 PNPLA6 POGZ POLR3D POM121C POMC POMGNT2 PON2 POU2F2 PPARD PPCDC PPIB PPM1E PPP1R12C PPP1R26 PPP2R5A PPP3CA PPP4C PPP6R3 PRIM1 PRMT2IP PRMT6 PRODH PROX1 PRPF19 PRR29 PRRC2A PSMD3 PSME4 PTAFR PTOV1 PTPN11 PTPN7 PTPRJ PTRH1 PURB PUS1 PUSL1 PVR PXMP4 PXN PYCR3 PYGO2 PYURF QPCT R3HDM4 RAB35 RAB40C RAD54L2 RAD9B RAF1 RALGAPB RAMACL RANBP1 RANBP3 RAPGEF1 RASA2 RAVER1 RBM14 RBM15B RBM42 RC3H2 RCC2 RCN3 REEP4 REG4 RELA RELB REPIN1 RFPL2 RFPL4A RFTN1 RFX7 RHOQ RIOK1 RNASE2 RNASET2 RND3 RNF126 RNF145 RNPEPL1 ROCK1 RPIA RPL13 RPL29 RPL35 RPS19BP1 RRS1 RSBN1 RSPH4A RTF1 RTL8C RTN4R RUMY1 RXFP1 RXFP3 RXRB S100A16 S100Z SAFB SAMD4B SASS6 SBF1 SBNO2 SCAND1 SCAND3 SDF2L1 SDF4 SEC11C SELENOO SELP SEMA3D SEMA4A SENP5 SENP8 SEPTIN3 SEPTIN9 SETD1B SETDB2 SF1 SF3A1 SF3A2 SFSWAP SGPL1 SH3GL1 SH3RF1 SHMT2 SHPK SIAH1 SIPA1 SIRAL2 SIRT5 SIX3 SIX6 SKA2 SLAMF8 SLC14A1 SLC15A3 SLC19A1 SLC22A4 SLC25A27 SLC25A36 SLC25A37 SLC25A47 SLC2A13 SLC35D1 SLC35F2 SLC35F5 SLC38A1 SLC39A14 SLC39A3 SLC49A3 SLC49A4 SLC4A1 SLC66A2 SLC67A1 SLC7A8 SLC9A2 SLX9 SMARCA5 SMCO4 SMIM10L1 SMIM8 SMYD2 SNAPC4 SORL1 SPATA31D3 SPATA33 SPATA7 SPG21 SPG7 SPMIP4 SPNS3 SPRY1 SPTBN5 SRARP SRM SRRM3 SRRM5 SSRP1 ST3GAL2 ST6GALNAC3 STAB1 STARD10 STK10 STMN1 STUB1 STX1A STX6 SUN1 SURF4 SURF6 SVIL SYK SYMPK SYN1 SYN3 SYNJ2 SYT14 SYT2 TAF1C TAF5L TAFA2 TAGLN TANC2 TAS2R5 TBC1D1 TBC1D10A TBC1D10B TBC1D12 TBC1D3L TBC1D9 TBX5 TCEAL4 TCERG1 TCIRG1 TELO2 TENT4A TENT5C TFEB THEMIS THOP1 TICAM1 TIGD2 TIMD4 TIMP3 TIRAP TLR5 TMED2 TMEM175 TMEM214 TMEM259 TMEM45B TMEM86A TMLHE TMOD2 TMPO TNFRSF12A TNFRSF18 TNFRSF1A TNFRSF4 TNFRSF8 TNFSF15 TNFSF8 TNIP1 TNKS TNS1 TOMM40 TOP1 TOP1MT TOR4A TPM4 TPP2 TPR TRADD TRAF3IP2 TRAK1 TRAPPC10 TRAPPC3L TRAT1 TREM1 TRIM27 TRIM28 TRIM49C TRIM56 TRIM66 TRIO TRMT2A TRPM4 TRRAP TSC22D1 TSHZ1 TSPAN4 TSPY3 TSPYL1 TTC7A TTPA TWSG1 TYSND1 U2AF2 UBA5 UBA7 UBALD1 UBE2D2 UBE2F UBE2T UBE3C UBN1 UBQLN1 UBTD1 UBTFL1 UBXN10 UFSP1 ULK1 UPF3B UQCRHL USP30 VAPB VARS1 VENTX VHL VMO1 VOPP1 VPS26B VPS4A VWA8 WASF1 WASHC5 WDFY2 WDR11 WDR5 WDR76 WDSUB1 WLS WNT5B WWTR1 XKR9 XPO6 XPOT XYLT1 YBX3 YIF1A YLPM1 YTHDC1 YTHDF1 YWHAB YWHAQ ZACN ZBTB2 ZC3H12D ZC3H3 ZEB1 ZFAND3 ZFP2 ZFP90 ZFTRAF1 ZFX ZFYVE28 ZHX1 ZMAT3 ZMIZ1 ZMYND15 ZNF107 ZNF177 ZNF205 ZNF276 ZNF281 ZNF282 ZNF296 ZNF319 ZNF32 ZNF326 ZNF354A ZNF385C ZNF396 ZNF397 ZNF415 ZNF474 ZNF511 ZNF528 ZNF530 ZNF540 ZNF544 ZNF566 ZNF585A ZNF629 ZNF668 ZNF672 ZNF680 ZNF684 ZNF689 ZNF710 ZNF714 ZNF716 ZNF747 ZNF750 ZNF764 ZNHIT2 ZP1 ZSCAN2 ZSWIM4 ZSWIM8
Column: 41375_2024_2249_MOESM3_ESM.xlsx-Table_S5-Supplemental_Table_5_List_of_DEG_between_SF3B1K700E_LR-MDS_and_HD_classical_monocytes

Genes (1069): A1BG ABCB11 ABCB6 ABCB7 ABCC1 ABCC2 ABHD17B ACOXL ACSF2 ACSL3 ACSS2 ACVR1B ACVR1C ACVRL1 ACYP2 ADAM19 ADAM32 ADAM8 ADAMDEC1 ADAMTSL4 ADCK2 ADGRE3 ADGRF4 ADPRH AGGF1 AHDC1 AHSP AIG1 AK5 AK9 AKNAD1 AKT1 AKT1S1 ALAS2 ALDH18A1 ALDH8A1 ALKBH5 AMBRA1 AMFR AMIGO1 AMPD2 ANKDD1A ANKDD1B ANKLE2 ANKRD11 ANKRD17 ANKRD34C ANKRD37 ANO3 ANO6 ANTXR2 ANXA4 AP1M1 AP2A2 AP5B1 APBA3 ARAP3 ARGLU1 ARHGAP32 ARHGAP4 ARHGAP9 ARHGEF1 ARHGEF37 ARHGEF38 ARIH2 ARL15 ARL6IP4 ARMC10 ARMC5 ARMH3 ARPC5L ARPP21 ARRB2 ASF1B ASGR2 ASPG ATAD3A ATAD3B ATP13A1 ATP13A2 ATP2B1 ATP2C1 ATP5ME ATP6V0C ATRN AURKAIP1 B3GALT6 BAALC BAHD1 BATF3 BAX BCAM BCAR3 BCAT1 BCL3 BCL7B BCR BDH2 BEND4 BEST3 BEX3 BHMT BIN1 BIRC6 BNIP2 BPTF BRAT1 BRD3 BRD4 BRD9 BTBD19 BTBD6 BTBD8 C17orf107 C17orf113 C1QTNF9B C1orf116 C1orf87 C22orf39 C2CD2L CA1 CA13 CABIN1 CALHM4 CAMK1G CAMK2D CAMKK2 CAPN15 CAPN7 CAPRIN1 CARF CASP5 CATSPER1 CAV1 CAV2 CAVIN2 CBR3 CBX6 CCDC124 CCDC137 CCDC69 CCDC88B CD200 CD28 CD3E CD3G CD47 CD6 CDC42BPB CDK8 CDKN2D CDRT4 CEBPD CEMIP2 CEP128 CEP135 CEP250 CEP70 CEP85L CFAP119 CGA CHD1 CHERP CHI3L1 CHKA CHML CHN1 CHPF2 CHRM2 CHRNG CIMAP1B CIMAP1C CKAP4 CLEC2D CLIC3 CLIC6 CLIP1 CLK2 CLTB CLUH CNN2 CNOT12 CNTN5 COLGALT1 COPG2 COTL1 CPD CPSF4 CR2 CREBZF CRIP1 CRKL CRTC3 CRY2 CSF2RB CSNK1D CSNK1E CSNK1G2 CSRNP1 CST6 CTBP1 CTDP1 CTSZ CTTNBP2 CTU2 CUBN CUX1 CXCL16 CYB5R3 CYP2S1 CYSLTR1 CYTH2 DACT3 DAZAP1 DBT DCAF4 DCTD DDIAS DDIT4L DDX17 DDX28 DDX54 DEAF1 DENND11 DENND5A DESI1 DGCR6 DGCR6L DGKD DHRS2 DHRS3 DHX32 DHX34 DIP2A DKK2 DMRT2 DNAAF19 DNAAF9 DNAH11 DNAH17 DNAJB11 DNAJB8 DNAJC3 DNM2 DNPH1 DOCK4 DOCK8 DOK3 DPH7 DRC12 DSE DSG1 DUS1L DUS3L DUSP16 DUT DVL1 DVL3 DYNC1I1 DYNC1I2 DYNC2H1 DYNC2LI1 E4F1 ECPAS ECSCR EEFSEC EFCAB7 EFHB EFHD2 EHD1 EHD4 EIF3B EIF3CL EIF4E3 EIF5 ELAC2 ELAPOR1 ELL ELOA2 ELP2 ELP4 EMC6 EMD EME2 ENG ENGASE ENO3 ENSA EPB41L5 EPB42 ERAP1 ESRRA ETAA1 ETV3L EVPL EXOSC4 F12 FAABTP FAAP100 FABP4 FAM180A FAM217B FAM3A FANCA FBLN5 FBXL20 FBXW2 FBXW5 FBXW7 FCER1A FCRL5 FGFR1 FGFRL1 FGG FHOD1 FILIP1L FKBP2 FLOT1 FLT3LG FMNL1 FMO4 FNDC3B FOLR2 FOLR3 FOXJ3 FOXK1 FOXK2 FRA10AC1 FRMD4B FST FUCA1 FUS FUT9 FXYD6 GAB2 GABRA5 GABRB2 GAK GALK2 GALNT16 GALNT2 GALR2 GAPT GAREM2 GARS1 GATAD2A GFOD1 GGA1 GGT1 GHR GIGYF1 GINM1 GKN2 GLI1 GMPPB GNA15 GOLGA6D GORASP1 GPA33 GPAA1 GPC5 GPN2 GPR179 GPSM1 GRB10 GREM1 GSAP GSTM1 GTF3C4 GTPBP1 GUSB GYPA GZMK H3C4 HAUS7 HBA1 HBA2 HBB HBD HBG1 HBG2 HBQ1 HCFC1 HCFC1R1 HDDC2 HDGF HDGFL3 HDHD5 HEMGN HHLA2 HIF1A HINT2 HIRA HIVEP3 HJV HK1 HMX3 HNRNPA0 HNRNPM HOMER3 HOXB1 HOXD10 HTR2B HTT HYOU1 HYPK ICAM2 ID3 IFRD2 IFT80 IKBKG IL10RA IL17RD IL36R IL6R IL7R ILF3 INPP5D INPPL1 INTS1 INTS3 IPCEF1 IPO5 IQCN IRAK1 IRAK3 IRS2 ITGA5 ITGAM ITGAV ITPRIPL2 IYD JCHAIN JMJD4 JMJD8 JTB KCNA6 KCNJ15 KCTD20 KCTD8 KDM2B KHSRP KIAA0825 KIAA2013 KIF1C KIF5B KIFC3 KITLG KIZ KL KLF4 KLHL11 KLHL26 KLHL29 KLRB1 KPNA1 KPNA5 KRABD5 KRT23 KTN1 L3HYPDH LAMB3 LANCL3 LARP1 LAT2 LCTL LDLRAD2 LENG8 LEPR LETM1 LGMN LHFPL2 LIAT1 LIF LIG3 LIMD2 LIME1 LIX1L LMNB2 LNPK LONP1 LONP2 LPAR2 LPO LRP1B LRRC47 LRRC66 LRRC74B LRRIQ1 LRRIQ3 LRRTM3 LSAMP LSM7 LTBP1 LTBP2 LTBR LY9 LYRM7 MAF1 MAGEB2 MAML3 MAN2A1 MAN2B1 MAOA MAP10 MAP2K5 MAP3K11 MAP3K20 MAP3K7 MAP3K8 MAP4K5 MAP9 MAPK13 MAPK8 MARCKS MARCO MBD3 MBD5 MBNL2 MCM7 MED12L MED30 MED9 METRNL METTL15 MGAT2 MGAT4A MGAT5 MGRN1 MICALL1 MICALL2 MIDN MIF MIMS1 MINK1 MKRN3 MLLT1 MLLT6 MLXIP MME MORN4 MPIG6B MPPE1 MPZL2 MRPS2 MRPS26 MS4A6A MS4A8 MSC MSLN MTBP MTFR1 MTHFD1L MTSS1 MUTYH MXI1 MYC MYDGF MYLIP MYO1G MYO9B MYORG MZF1 NAA16 NAALAD2 NADK NAPEPLD NAXE NBAS NBPF12 NBPF19 NBPF9 NCAM1 NCOR2 NCS1 NECTIN2 NELFB NEURL4 NF2 NFATC2IP NFIX NFKBIB NFKBIL1 NGRN NHLH1 NHLRC1 NHS NIBAN2 NIPA1 NKRF NLGN4Y NOC4L NOL7 NOM1 NOP14 NOP58 NOTCH1 NOTCH2NLA NOTCH2NLB NPHP4 NPIPA1 NPIPB6 NPY1R NR1H3 NREP NRGN NSUN2 NUAK2 NUDT10 NUP98 NUPR1 NXNL2 NXPH2 NXT1 OGN OPLAH OR12D2 OR2A1 OR2A4 OR2T29 OR4C16 OR4K17 OR51B4 OR51S1 OR56A4 OR5AU1 OR8B12 ORAI2 ORM1 OSBP OVCA2 P2RY2 PACSIN1 PADI6 PAK2 PARP10 PARP16 PCDH15 PCDHA6 PCDHB13 PCDHGB6 PCED1A PCED1B PCSK6 PDAP1 PDE4A PDE4DIP PDE5A PDE7A PDGFB PDGFRB PDIA4 PDIA6 PDLIM4 PDLIM7 PDPK1 PDS5A PDZK1IP1 PEDS1 PERM1 PEX11A PFKFB3 PGAP1 PGBD1 PGS1 PHF3 PHGDH PHOSPHO1 PHTF1 PIAS4 PIK3CG PIP5K1A PIP5K1B PKD2L1 PKN1 PKP3 PLAG1 PLAGL2 PLAU PLEK2 PLEKHG7 PLPPR2 PLSCR1 PLXNA1 PMFBP1 PMP2 PNKP PNPLA1 PNPLA6 POGZ POLR3D POM121C POMC POMGNT2 PON2 POU2F2 PPARD PPCDC PPIB PPM1E PPP1R12C PPP1R26 PPP2R5A PPP3CA PPP4C PPP6R3 PRIM1 PRMT2IP PRMT6 PRODH PROX1 PRPF19 PRR29 PRRC2A PSMD3 PSME4 PTAFR PTOV1 PTPN11 PTPN7 PTPRJ PTRH1 PURB PUS1 PUSL1 PVR PXMP4 PXN PYCR3 PYGO2 PYURF QPCT R3HDM4 RAB35 RAB40C RAD54B RAD54L2 RAD9B RAF1 RALGAPB RANBP1 RANBP3 RAPGEF1 RASA2 RAVER1 RBM14 RBM15B RBM42 RC3H2 RCC2 RCN3 REEP4 REG4 RELA RELB REPIN1 RFPL2 RFPL4A RFTN1 RFX7 RHOQ RIOK1 RNASE2 RNASET2 RND3 RNF126 RNF145 RNPEPL1 ROCK1 RPIA RPL13 RPL29 RPL35 RPS19BP1 RRS1 RSBN1 RSPH4A RTF1 RTL8C RTN4R RUMY1 RXFP1 RXFP3 RXRB S100A16 S100Z SAFB SAMD4B SASS6 SBF1 SBNO2 SCAND1 SCAND3 SDF2L1 SDF4 SEC11C SELENOO SELP SEMA3D SEMA4A SENP5 SENP8 SEPTIN3 SEPTIN9 SETD1B SETDB2 SF1 SF3A1 SF3A2 SFSWAP SGPL1 SH3GL1 SH3RF1 SHMT2 SHPK SIAH1 SIPA1 SIRAL2 SIRT5 SIX3 SIX6 SKA2 SLAMF8 SLC14A1 SLC15A3 SLC19A1 SLC22A4 SLC25A27 SLC25A36 SLC25A37 SLC25A47 SLC2A13 SLC35D1 SLC35F2 SLC35F5 SLC38A1 SLC39A14 SLC39A3 SLC49A3 SLC49A4 SLC4A1 SLC66A2 SLC67A1 SLC7A8 SLC9A2 SLX9 SMARCA5 SMCO4 SMIM10L1 SMIM8 SMYD2 SNAPC4 SORL1 SPATA31D3 SPATA33 SPATA7 SPG21 SPG7 SPMIP4 SPNS3 SPRY1 SPTBN5 SRARP SRM SRRM3 SRRM5 SSRP1 ST3GAL2 ST6GALNAC3 STAB1 STARD10 STK10 STMN1 STUB1 STX1A STX6 SUN1 SURF4 SURF6 SVIL SYK SYMPK SYN1 SYN3 SYNJ2 SYT14 SYT2 TAF1C TAF5L TAFA2 TAGLN TANC2 TAS2R5 TBC1D1 TBC1D10A TBC1D10B TBC1D12 TBC1D3 TBC1D9 TBX5 TCEAL4 TCERG1 TCIRG1 TELO2 TENT4A TENT5C TFEB THEMIS THOP1 TICAM1 TIGD2 TIMD4 TIMP3 TIRAP TLR5 TMED2 TMEM175 TMEM214 TMEM259 TMEM45B TMEM86A TMLHE TMOD2 TMPO TNFRSF12A TNFRSF18 TNFRSF1A TNFRSF4 TNFRSF8 TNFSF15 TNFSF8 TNIP1 TNKS TNS1 TOMM40 TOP1 TOP1MT TOR4A TPM4 TPP2 TPR TRADD TRAF3IP2 TRAK1 TRAPPC10 TRAPPC3L TRAT1 TREM1 TRIM27 TRIM28 TRIM49C TRIM56 TRIM66 TRIO TRMT2A TRPM4 TRRAP TSC22D1 TSHZ1 TSPAN4 TSPY3 TSPYL1 TTC7A TTPA TWSG1 TYSND1 U2AF2 UBA5 UBA7 UBALD1 UBE2D2 UBE2F UBE2T UBE3C UBN1 UBQLN1 UBTD1 UBTFL1 UBXN10 UFSP1 ULK1 UPF3B UQCRHL USP30 VAPB VARS1 VENTX VHL VMO1 VOPP1 VPS26B VPS4A VWA8 WASF1 WASHC5 WDFY2 WDR11 WDR5 WDR76 WDSUB1 WLS WNT5B WWTR1 XKR9 XPO6 XPOT XYLT1 YBX3 YIF1A YLPM1 YTHDC1 YTHDF1 YWHAB YWHAQ ZACN ZBTB2 ZC3H12D ZC3H3 ZEB1 ZFAND3 ZFP2 ZFP90 ZFTRAF1 ZFX ZFYVE28 ZHX1 ZMAT3 ZMIZ1 ZMYND15 ZNF107 ZNF177 ZNF205 ZNF276 ZNF281 ZNF282 ZNF296 ZNF319 ZNF32 ZNF326 ZNF354A ZNF385C ZNF396 ZNF397 ZNF415 ZNF474 ZNF511 ZNF528 ZNF530 ZNF540 ZNF544 ZNF566 ZNF585A ZNF629 ZNF668 ZNF672 ZNF680 ZNF684 ZNF689 ZNF710 ZNF714 ZNF716 ZNF747 ZNF750 ZNF764 ZNHIT2 ZP1 ZSCAN2 ZSWIM4 ZSWIM8
Column: 41375_2024_2249_MOESM3_ESM.xlsx-Table_S5-Unnamed_2

Genes (799): ABCD4 ABHD11 ACAA1 ACER3 ACIN1 ACLY ACTN4 ACY1 ADAM8 ADD1 ADGRE2 ADGRE5 ADGRG3 ADORA2A AFTPH AGPAT4 AHI1 AIMP2 AKAP13 AKAP8 ALDH3A2 ALG9 ALS2 AMPD2 ANAPC11 ANAPC15 ANKHD1 ANKMY2 ANKRD13C ANO6 ANXA11 ANXA2 AOAH AP3M1 APBB3 APLP2 ARAP1 ARFGAP2 ARFIP1 ARFIP2 ARHGAP15 ARHGAP9 ARHGEF10L ARHGEF7 ARIH2 ARL14EP ARL16 ARL4A ARMH1 ARNT ARPC1B ASAH1 ASPH ATE1 ATG4B ATG5 ATG7 ATOSB ATP5MK ATP5PB ATP6V0D1 ATP9B ATXN1 B4GALT4 BAG4 BANP BAZ1A BBS2 BCAP29 BCL6 BCL7B BCLAF1 BID BIN1 BLOC1S6 BNIP2 BRD9 BRPF1 BSCL2 BSDC1 BTAF1 BTBD1 BTBD9 BTG3 BTN3A2 BTN3A3 BTRC C2 CABIN1 CACYBP CAMTA1 CAMTA2 CAPG CARD19 CARD8 CAST CCDC186 CCDC66 CCDC82 CCDC90B CCNG1 CCNL1 CD164 CD33 CD44 CDC27 CDC42 CDC5L CDK11B CDK5RAP1 CDKAL1 CDKN1A CEACAM4 CELF1 CEP63 CEP83 CEP85 CERS5 CERT1 CES2 CFLAR CHCHD4 CHCHD7 CHD2 CHFR CHURC1 CIAO2A CIAPIN1 CIRBP CLEC7A CLK1 CLK3 CLK4 CLPTM1L CMC1 CNBP CNOT1 CNOT2 CNTRL COA8 COASY COPZ1 CPSF1 CPSF4 CRCP CREM CRTC2 CSF3R CSGALNACT1 CTSB CTSC CTSS CUL5 CUL7 CXXC1 CYB5R1 CYB5R4 CYLD CYRIB DBI DCAF16 DDIT3 DDX5 DDX52 DDX55 DEDD2 DEF8 DENND5A DERL2 DFFA DGUOK DHDDS DHRS4 DHRS9 DHX15 DHX35 DNAAF1 DNAAF5 DNAJB14 DNAJC3 DOCK8 DPAGT1 DPM1 DPY30 DTX2 DUSP1 DUSP10 DUSP18 DVL2 DYNC1LI1 E2F6 ECD EDRF1 EED EEF1D EGR2 EIF1AD EIF2B2 EIF2B5 EIF4G1 EIF4G2 EIF5A ELMOD3 ELOB EMC7 EMC9 ENDOV ENO3 ENOSF1 ENTPD6 ENY2 EP300 EPC1 ERCC3 ERO1B ETF1 EWSR1 EXOSC10 FAM13B FAM177A1 FAM234A FAM24B FASTKD4 FBXO21 FBXO38 FBXO7 FBXW11 FES FGR FHL3 FIBP FLAD1 FLNB FLOT1 FNIP2 FRMD8 FUOM FYRD1 GABARAPL1 GADD45A GALNT7 GEMIN4 GEMIN7 GGA3 GGCX GGNBP2 GLB1 GLIPR1 GLMP GLRX2 GLYR1 GMFB GNAI3 GNL2 GOLT1B GOSR2 GPATCH2L GPBP1 GPR107 GPR108 GPR132 GRK3 GSTO1 GSTZ1 GTF2A2 GTF2H1 GTPBP1 GTPBP10 GTPBP8 GUK1 GUSB HAUS4 HCFC1R1 HCLS1 HECTD1 HECTD4 HERC4 HLA-A HLA-B HLA-C HLA-DMA HLA-DQB1 HLA-DRB1 HLA-F HMGCR HMGN1 HMGXB4 HNRNPA2B1 HNRNPC HNRNPH1 HNRNPH3 HNRNPM HPS1 HPS5 HS1BP3 HSD3B7 HSF2 HTRA2 IFFO1 IFI35 IFI44 IFNAR1 IFT38 IFT88 IGFLR1 IKBKB IL10RA IL15 IL31RA IMPDH1 ING5 INPPL1 INTS13 INTS4 INTS8 INTS9 IRAK4 IRF5 IRF7 IRF9 ITCH ITGAX ITGB1BP1 ITGB7 IVNS1ABP JMJD1C JMJD4 KANSL2 KATNIP KCTD20 KDM4A KIDINS220 KLHL12 KLRD1 KPNA1 LACC1 LAPTM5 LARP1B LARP4 LARP7 LARS2 LAT2 LCMT1 LDAH LGALS8 LIAS LILRA1 LILRA2 LILRA6 LILRB3 LILRB4 LIMS1 LRR1 LSM7 LSP1 LST1 LTA4H LTAP1 LY96 LYPLAL1 M6PR MAD1L1 MAP3K7 MAP4K4 MAPKAP1 MAPKAPK5 MARCHF6 MARCHF7 MBD1 MCRIP1 MCUB MDM2 ME2 MED4 MED6 MEI1 METTL21A METTL6 MFF MGAT1 MIA2 MIER3 MKNK1 MLH1 MPPE1 MRPL21 MRPL9 MRPS18C MRRF MSTO1 MTHFD2L MTIF3 MTMR14 MTMR3 MTO1 MTSS1 MUTYH MX1 MYCBP2 MYD88 MYNN MYO5A NAALADL1 NAB1 NABP1 NADK NADSYN1 NAGK NAP1L4 NAPA NBN NBPF14 NBR1 NCSTN NDEL1 NDUFAF7 NDUFV3 NECAP1 NGLY1 NIPA2 NLRC5 NOAZFP NOD2 NOTCH2NLC NQO2 NRM NRP1 NSRP1 NSUN2 NSUN4 NSUN5 NT5C2 NUB1 NUDT5 NUP155 NUP62 NUP98 NXF1 OAT OCEL1 OGFOD2 OPA1 OPTN OS9 OSBPL8 OSBPL9 OXA1L PAK2 PAPOLA PARG PARL PBX3 PCGF3 PCK2 PCM1 PCMT1 PDE4DIP PEX19 PFDN5 PGM3 PHB2 PHC3 PHF1 PHF11 PHF3 PHYKPL PI4KB PIBF1 PID1 PIGF PIGG PIGT PIK3CG PIP4K2C PITPNB PKD2L1 PLA2G7 PLAGL1 PLD2 PLSCR1 PLXNB2 PNKP PNPLA8 POLG POLK POLM POLR2J3 PPIE PPIG PPP1R18 PPP4C PPP4R3A PPP6R3 PRKAR1A PRPF18 PRPF38B PRR13 PRR14L PSMA3 PSMB9 PSMD1 PSME2 PTBP3 PTMA PTPN2 PTPRC PTS PUM1 PUM2 QPCT QTRT1 R3HCC1L RAB18 RAB5IF RAB7A RAB8B RABGEF1 RABGGTA RABGGTB RACK1 RAD17 RALY RAP1B RAPGEF2 RBIS RBM23 RBM42 RBM47 RBM5 RBPJ RECQL RESF1 RFFL RFWD3 RFXANK RHBDD2 RHBDD3 RHEB RHOT2 RICTOR RIOK1 RIOK3 RIPK2 RNASEH2B RNASEK RNF144B RNF181 RNF185 RNF216 RNF34 RNF41 RNF8 RO60 RPAIN RPL30 RPL41 RPS13 RPS6KB1 RPS6KC1 RPS9 RSRC1 RSRP1 RTCA RTF1 RUFY2 RWDD3 SAP30BP SBNO1 SCAMP3 SCAPER SCYL1 SDR39U1 SEC11A SEC16A SEC31A SEC31B SEPTIN2 SEPTIN7 SERBP1 SERPINA1 SETMAR SETX SGSM3 SH3BP2 SH3GLB1 SH3TC1 SHC1 SIN3A SIRAL1 SIRPA SIRPB1 SIRT2 SKIC2 SLC11A1 SLC20A1 SLC22A4 SLC25A16 SLC25A26 SLC25A36 SLC25A45 SLC26A6 SLC2A6 SLC33A1 SLC35B1 SLC35H1 SLC36A1 SLC39A13 SLC39A9 SLC3A2 SLC43A3 SLC50A1 SLC66A3 SLC75A1 SLC7A7 SLC9A8 SLTM SMAD5 SMARCB1 SMG7 SMNDC1 SNRNP70 SNRPN SNX17 SNX19 SP100 SPATA13 SPG7 SPIN1 SPOPL SPP1 SPPL2B SREK1 SRSF11 SRSF3 SRSF4 SRSF7 SS18L1 SSH2 SSR2 ST3GAL1 ST3GAL6 ST6GALNAC6 STAM STAT2 STAT3 STAU1 STK16 STK40 STX3 STX4 SUPT20H SYNRG SZT2 TAF1A TAF1C TANGO2 TAPBP TBC1D22A TBCE TBK1 TBXAS1 TCEANC2 TCERG1 TCF25 TCF7L2 TCIRG1 TCP11L1 TDP2 TENT2 TEX10 TFEC TFPI THOC1 THTPA THUMPD2 TIA1 TIMM50 TINF2 TJAP1 TLE4 TLR2 TM2D1 TM6SF1 TMBIM1 TMBIM6 TMED5 TMEM126A TMEM150A TMEM214 TMEM230 TMEM234 TMEM267 TMEM273 TMEM39A TMX1 TMX3 TNFAIP2 TNIP1 TNPO3 TOP3B TPGS2 TPK1 TPP1 TPRA1 TRA2A TRAF3IP3 TRAM1 TRAPPC11 TRAPPC13 TRAPPC6A TRIM37 TRIM5 TRMT1 TRMT2A TRPC4AP TRPV2 TSC1 TSG101 TSPAN4 TUFT1 TUG1 TVP23B TWNK TXN TXNRD1 TYK2 U2AF1 U2AF1L4 UBA3 UBAP2L UBQLN1 UCKL1 UFC1 UFD1 UGP2 UIMC1 UPF3A UPP1 USP37 USP39 USP8 USPL1 UXS1 VEZT VILL VPS18 VPS26A VRK2 VRK3 WARS1 WASHC2A WASHC4 WASHC5 WDR11 WDR19 WDR41 WDSUB1 WHR1 XRN1 XRRA1 YIPF4 YPEL5 ZBED11 ZBTB17 ZBTB21 ZBTB35 ZC3H11A ZDHHC13 ZDHHC16 ZDHHC17 ZFAND2A ZFYVE27 ZHX1 ZNF106 ZNF124 ZNF142 ZNF146 ZNF148 ZNF254 ZNF263 ZNF266 ZNF274 ZNF28 ZNF326 ZNF385A ZNF410 ZNF438 ZNF544 ZNF557 ZNF561 ZNF619 ZNF655 ZNF92 ZNG1A ZNG1B ZNG1F ZSWIM7 ZSWIM8 ZUP1
Column: 41375_2024_2249_MOESM4_ESM.xlsx-Table_S6_I_DSG_rMATS-Unnamed_1

Genes (802): ABCD4 ABHD11 ACAA1 ACER3 ACIN1 ACLY ACTN4 ACY1 ADAM8 ADD1 ADGRE2 ADGRE5 ADGRG3 ADORA2A AFTPH AGPAT4 AHI1 AIMP2 AKAP13 AKAP8 ALDH3A2 ALG9 ALS2 AMPD2 ANAPC11 ANAPC15 ANKHD1 ANKMY2 ANKRD13C ANO6 ANXA11 ANXA2 AOAH AP3M1 APBB3 APLP2 ARAP1 ARFGAP2 ARFIP1 ARFIP2 ARHGAP15 ARHGAP9 ARHGEF10L ARHGEF7 ARIH2 ARL14EP ARL16 ARL4A ARMH1 ARNT ARPC1B ASAH1 ASPH ATE1 ATG4B ATG5 ATG7 ATOSB ATP5MK ATP5PB ATP6V0D1 ATP9B ATXN1 B4GALT4 BAG4 BANP BAZ1A BBS2 BCAP29 BCL6 BCL7B BCLAF1 BID BIN1 BLOC1S6 BNIP2 BRD9 BRPF1 BSCL2 BSDC1 BTAF1 BTBD1 BTBD9 BTG3 BTN3A2 BTN3A3 BTRC C2 CABIN1 CACYBP CAMTA1 CAMTA2 CAPG CARD19 CARD8 CAST CCDC186 CCDC66 CCDC82 CCDC90B CCNG1 CCNL1 CD164 CD33 CD44 CDC27 CDC42 CDC5L CDK11B CDK5RAP1 CDKAL1 CDKN1A CEACAM4 CELF1 CEP63 CEP83 CEP85 CERS5 CERT1 CES2 CFLAR CHCHD4 CHCHD7 CHD2 CHFR CHURC1 CIAO2A CIAPIN1 CIRBP CLEC7A CLK1 CLK3 CLK4 CLPTM1L CMC1 CNBP CNOT1 CNOT2 CNTRL COA8 COASY COPZ1 CPSF1 CPSF4 CRCP CREM CRTC2 CSF3R CSGALNACT1 CTSB CTSC CTSS CUL5 CUL7 CXXC1 CYB5R1 CYB5R4 CYLD CYRIB DBI DCAF16 DDIT3 DDX5 DDX52 DDX55 DEDD2 DEF8 DENND5A DERL2 DFFA DGUOK DHDDS DHRS4 DHRS9 DHX15 DHX35 DNAAF1 DNAAF5 DNAJB14 DNAJC3 DOCK8 DPAGT1 DPM1 DPY30 DTX2 DUSP1 DUSP10 DUSP18 DVL2 DYNC1LI1 E2F6 ECD EDRF1 EED EEF1D EGR2 EIF1AD EIF2B2 EIF2B5 EIF4G1 EIF4G2 EIF5A ELMOD3 ELOB EMC7 EMC9 ENDOV ENO3 ENOSF1 ENTPD6 ENY2 EP300 EPC1 ERCC3 ERO1B ETF1 EWSR1 EXOSC10 FAM13B FAM177A1 FAM234A FAM24B FASTKD4 FBXO21 FBXO38 FBXO7 FBXW11 FES FGR FHL3 FIBP FLAD1 FLNB FLOT1 FNIP2 FRMD8 FUOM FYRD1 GABARAPL1 GADD45A GALNT7 GEMIN4 GEMIN7 GGA3 GGCX GGNBP2 GLB1 GLIPR1 GLMP GLRX2 GLYR1 GMFB GNAI3 GNL2 GOLT1B GOSR2 GPATCH2L GPBP1 GPR107 GPR108 GPR132 GRK3 GSTO1 GSTZ1 GTF2A2 GTF2H1 GTPBP1 GTPBP10 GTPBP8 GUK1 GUSB HAUS4 HCFC1R1 HCLS1 HECTD1 HECTD4 HERC4 HLA-A HLA-B HLA-C HLA-DMA HLA-DQB1 HLA-DRB1 HLA-F HMGCR HMGN1 HMGXB4 HNRNPA2B1 HNRNPC HNRNPH1 HNRNPH3 HNRNPM HPS1 HPS5 HS1BP3 HSD3B7 HSF2 HTRA2 IFFO1 IFI35 IFI44 IFNAR1 IFT38 IFT88 IGFLR1 IKBKB IL10RA IL15 IL31RA IMPDH1 ING5 INPPL1 INTS13 INTS4 INTS8 INTS9 IRAK4 IRF5 IRF7 IRF9 ITCH ITGAX ITGB1BP1 ITGB7 IVNS1ABP JMJD1C JMJD4 KANSL2 KATNIP KCTD20 KDM4A KIDINS220 KLHL12 KLRD1 KPNA1 LACC1 LAPTM5 LARP1B LARP4 LARP7 LARS2 LAT2 LCMT1 LDAH LGALS8 LIAS LILRA1 LILRA2 LILRA6 LILRB3 LILRB4 LIMS1 LRR1 LSM7 LSP1 LST1 LTA4H LTAP1 LY96 LYPLAL1 M6PR MAD1L1 MAP3K7 MAP4K4 MAPKAP1 MAPKAPK5 MARCHF6 MARCHF7 MBD1 MCRIP1 MCUB MDM2 ME2 MED4 MED6 MEI1 METTL21A METTL6 MFF MGAT1 MIA2 MIER3 MKNK1 MLH1 MPPE1 MRPL21 MRPL9 MRPS18C MRRF MSTO1 MTHFD2L MTIF3 MTMR14 MTMR3 MTO1 MTSS1 MUTYH MX1 MYCBP2 MYD88 MYNN MYO5A NAALADL1 NAB1 NABP1 NADK NADSYN1 NAGK NAP1L4 NAPA NBN NBPF14 NBR1 NCSTN NDEL1 NDUFAF7 NDUFV3 NECAP1 NGLY1 NIPA2 NLRC5 NOAZFP NOD2 NOTCH2NLC NQO2 NRM NRP1 NSRP1 NSUN2 NSUN4 NSUN5 NT5C2 NUB1 NUDT5 NUP155 NUP62 NUP98 NXF1 OAT OCEL1 OGFOD2 OPA1 OPTN OS9 OSBPL8 OSBPL9 OXA1L PAK2 PAPOLA PARG PARL PBX3 PCGF3 PCK2 PCM1 PCMT1 PDE4DIP PEX19 PFDN5 PGM3 PHB2 PHC3 PHF1 PHF11 PHF3 PHYKPL PI4KB PIBF1 PID1 PIGF PIGG PIGT PIK3CG PIP4K2C PITPNB PKD2L1 PLA2G7 PLAGL1 PLD2 PLSCR1 PLXNB2 PNKP PNPLA8 POLG POLK POLM POLR2J3 PPIE PPIG PPP1R18 PPP4C PPP4R3A PPP6R3 PRKAR1A PRPF18 PRPF38B PRR13 PRR14L PRRC2B PSMA3 PSMB9 PSMD1 PSME2 PTBP3 PTMA PTPN2 PTPRC PTS PUM1 PUM2 QPCT QTRT1 R3HCC1L RAB18 RAB5IF RAB7A RAB8B RABGEF1 RABGGTA RABGGTB RACK1 RAD17 RALY RAP1B RAPGEF2 RBIS RBM23 RBM42 RBM47 RBM5 RBPJ RECQL RESF1 RFFL RFWD3 RFXANK RHBDD2 RHBDD3 RHEB RHOT2 RICTOR RIOK1 RIOK3 RIPK2 RNASEH2B RNASEK RNF144B RNF181 RNF185 RNF216 RNF34 RNF41 RNF8 RO60 RPAIN RPL30 RPL41 RPS13 RPS6KB1 RPS6KC1 RPS9 RSRC1 RSRP1 RTCA RTF1 RUFY2 RWDD3 SAP30BP SBNO1 SCAMP3 SCAPER SCYL1 SDR39U1 SEC11A SEC16A SEC31A SEC31B SEPTIN2 SEPTIN7 SERBP1 SERPINA1 SETMAR SETX SGSM3 SH3BP2 SH3GLB1 SH3TC1 SHC1 SIN3A SIRAL1 SIRPA SIRPB1 SIRT2 SKIC2 SLC11A1 SLC20A1 SLC22A4 SLC25A16 SLC25A26 SLC25A36 SLC25A45 SLC26A6 SLC2A6 SLC33A1 SLC35B1 SLC35H1 SLC36A1 SLC39A13 SLC39A9 SLC3A2 SLC43A3 SLC50A1 SLC66A3 SLC75A1 SLC7A7 SLC9A8 SLTM SMAD5 SMARCB1 SMG7 SMNDC1 SNRNP70 SNRPN SNX17 SNX19 SOD2 SP100 SPATA13 SPG7 SPIN1 SPOPL SPP1 SPPL2B SREK1 SRSF11 SRSF3 SRSF4 SRSF7 SS18L1 SSH2 SSR2 ST3GAL1 ST3GAL6 ST6GALNAC6 STAM STAT2 STAT3 STAU1 STK16 STK40 STX3 STX4 SUPT20H SYNRG SZT2 TAF1A TAF1C TANGO2 TAPBP TBC1D22A TBC1D7 TBCE TBK1 TBXAS1 TCEANC2 TCERG1 TCF25 TCF7L2 TCIRG1 TCP11L1 TDP2 TENT2 TEX10 TFEC TFPI THOC1 THTPA THUMPD2 TIA1 TIMM50 TINF2 TJAP1 TLE4 TLR2 TM2D1 TM6SF1 TMBIM1 TMBIM6 TMED5 TMEM126A TMEM150A TMEM214 TMEM230 TMEM234 TMEM267 TMEM273 TMEM39A TMX1 TMX3 TNFAIP2 TNIP1 TNPO3 TOP3B TPGS2 TPK1 TPP1 TPRA1 TRA2A TRAF3IP3 TRAM1 TRAPPC11 TRAPPC13 TRAPPC6A TRIM37 TRIM5 TRMT1 TRMT2A TRPC4AP TRPV2 TSC1 TSG101 TSPAN4 TUFT1 TUG1 TVP23B TWNK TXN TXNRD1 TYK2 U2AF1 U2AF1L4 UBA3 UBAP2L UBQLN1 UCKL1 UFC1 UFD1 UGP2 UIMC1 UPF3A UPP1 USP37 USP39 USP8 USPL1 UXS1 VEZT VILL VPS18 VPS26A VRK2 VRK3 WARS1 WASHC2A WASHC4 WASHC5 WDR11 WDR19 WDR41 WDSUB1 WHR1 XRN1 XRRA1 YIPF4 YPEL5 ZBED11 ZBTB17 ZBTB21 ZBTB35 ZC3H11A ZDHHC13 ZDHHC16 ZDHHC17 ZFAND2A ZFYVE27 ZHX1 ZNF106 ZNF124 ZNF142 ZNF146 ZNF148 ZNF254 ZNF263 ZNF266 ZNF274 ZNF28 ZNF326 ZNF385A ZNF410 ZNF438 ZNF544 ZNF557 ZNF561 ZNF619 ZNF655 ZNF92 ZNG1A ZNG1B ZNG1F ZSWIM7 ZSWIM8 ZUP1
Column: 41375_2024_2249_MOESM4_ESM.xlsx-Table_S6_I_DSG_rMATS-Unnamed_2

Paper: PMC11147767 (part 1 of 4)
